Paper: PMC11603648
Source: Rummagene, which extracts columns of genes from supplementary tables. Genes are given as human symbols even where the study used another organism, and not in the table's order.

Column: 12913_2024_Article_11790.nxml-Table_2-Items
Genes (9): C7 C5 C4A PLEKHM1 C3 CD80 NDUFA2 C6 C2
